Source: Rummagene, which extracts columns of genes from supplementary tables. Genes are given as human symbols even where the study used another organism, and not in the table's order.

Genes (5): NUF2 RPS27 AHCTF1 RAD21 PMF1
Column: 12935_2020_Article_1499.nxml--Gene_symbol
Caption: In the age subgroup (normal age (21–40 years), normal age (41–**6**)  The type and frequency of CENPM neighbor gene alterations in HCC (cBioPortal)RAD21RPS27AHCTF1NUF2PMF1

Paper: PMC7448434
